Paper: PMC12037566 (part 1 of 2)
Source: Rummagene, which extracts columns of genes from supplementary tables. Genes are given as human symbols even where the study used another organism, and not in the table's order.

Column: Table_2.XLSX-CD4_T_cell-Unnamed_6
Genes (331): CSDE1 ALDOA ARPC2 SELENOS MYL6 RPS12 ATP5F1E RPS3A TSC22D3 RPS24 ACAP1 REX1BD MT-ND2 IER2 HSP90AB1 LYAR SSU72 TOMM7 S100A4 ZFP36L1 ITM2A HNRNPDL ID2 SAT1 JPT1 CFL1 MAP1LC3B CD7 N4BP2L2 HLA-DMA CD74 NR4A2 GPR171 COPS9 IFNG INTS6 RHOG FUS COTL1 RBM25 PRF1 COX7C HLA-E PMAIP1 RPS7 RPL5 TUBA1A JUNB GABPB1 C1orf56 EIF5 HLA-DQB1 RPL27 ZNF331 CD27 ATP5F1A HLA-A CHMP4A RPL13A FOSB SARAF EVL RPS23 TXNIP GIMAP1 CTSC EIF3F PPP1R15A TAGAP SH2D1A CHCHD2 FOS SELENOT ANXA6 SELENOK FKBP11 UBB EEF2 DUSP4 ARF6 CCL3 RPL37 ATP5F1C XCL1 RPL24 RPS10 RPS16 ATP5MJ RPS17 MT-CO3 ATP5ME BUD23 GIMAP4 CMC1 FYN KLRD1 ATP5F1B RPL30 GTF3A NBEAL1 RPS20 TRIR PFN1 ATP5MF CD3E CORO1A PABPC1 HERPUD1 HINT1 TENT5C DNAJB1 SELENOW REL CREM MT-CO1 RPL29 ARID5A ARHGDIB DUSP1 ARPC1B S100A11 HSPA1A HLA-F NR4A1 HSP90AA1 RGS2 ATP5MG TNFAIP3 JUN HLA-DRA PTMA RPS11 CD8A DNAJA1 EEF1A1 SFPQ DYNLL1 CITED2 RPL7A RPL36 TMSB4X MT-CYB FYB1 RPL36AL CD6 RPS26 EIF3G SLC38A2 HMGB2 MT-ATP6 S100A6 RTRAF ANXA1 KLF6 RPL37A LAPTM5 CLIC1 S100A10 BTG2 ZFP36 B2M IDH2 BTG1 SKP1 DDIT4 HLA-DPA1 ACTG1 STMP1 ATP5F1D LGALS1 YPEL5 IFRD1 MIF SERP1 ATP5MC2 TMEM123 RGCC SH3BGRL3 XCL2 LMNA H2AZ1 RAC2 CD8B NOP53 ELOB TBX21 GZMA RABAC1 IL10RA ICAM3 NKG7 CD3D GAPDH NACA2 PPP1CA YWHAB KLF2 MCUB SRSF5 C11orf58 ATP5PF GPBP1 TUBA4A TAP1 CCL3L1 SEPHS2 GPSM3 NCOR2 CTSW MT-ND1 CRIP1 GZMK DUSP2 TUBA1B APOBEC3G NDUFAF8 RPL38 PAXX RPL4 HLA-C SRSF7 TPT1 RPS21 CCNL1 HLA-DPB1 BRD2 GADD45B HOPX AMD1 PTGER4 PSME1 RPL23A JMJD6 CST7 RPL23 ZNF90 ATP5IF1 MSN RPL17 ITM2C CCL5 NACA RGS1 CCL4 ARHGAP45 CD84 ANKRD28 TMSB10 POLR2J3 NSD3 EIF1 DNAJB9 JUND IFITM2 CXCR6 ZFP36L2 TLE5 CCL3L3 MT1X SEM1 ATP5MC3 ACTB HLA-DRB1 RPSA CD69 NFKBIA NHSL2 CRTAM RPL22 CYCS FGFBP2 CXCR3 SELENOH SQSTM1 LDHB TUBB2A CELF2 GNLY CCNH NFKBID GZMB PPP1CC GZMH LCK SMIM26 CD52 SELENOF BIRC3 RHOH IL7R UBC SRGN UTS2 LSP1 TPM3 TNF SRSF3 ATP5PO CD2 KLRB1 EOMES COX7B ATP5PD RIPOR2 ATP5PB EIF3H MT2A H3-3B GIMAP7 HLA-B IL32 RPL19 RACK1 H4C3 SEC61G RPS15A CEMIP2 FTH1 ITGB2 STK17B RPLP2 RPL36A CD53 CXCR4 EIF4A1 TCF25 HSPA1B PNRC1 TIPIN ATP5MK CCL4L2

Column: Table_2.XLSX-Mac-Unnamed_6
Genes (2297): DMD CCL14 GTF3C6 OSTF1 EAF2 ANK3 SMC4 OPTN LGALS3BP S100A6 RAB29 SAMSN1 CPVL OS9 TNFRSF11B GPX4 CNIH4 PTPRS ERRFI1 CXCL12 SELENOP CD84 DUT TMEM47 TGFBI TSPAN4 AKR1C1 SLA MFSD1 ALOX5AP VDAC2 RPS6KA3 EVA1C IRF2BP2 LDHA REL TNFRSF1A CXCR4 NUCB1 MYL4 NES OAT MFNG RNF145 LDAF1 CTHRC1 IL6ST PRAF2 IL32 TWF2 GDF7 SPINT2 GIMAP1 CLEC9A CCL4 IL1R2 TPI1 CAP1 CDC37 ZFP36 SSPN HNRNPF FKBP5 PHPT1 CD63 NICOL1 CTTN IL16 ASS1 NAA38 TUBB PYCARD ICAM2 CYCS RASSF4 P4HA2 APP HLA-DPB1 PEPD IFI30 PNISR OST4 CD300A AKAP12 CISD1 ARL5A SRGAP2 MYL6 REXO2 NPR1 TBC1D10C ADIRF PPP2R5C MT-ND5 PLN KRT10 SPOP XBP1 GAMT AIM2 HPRT1 MECOM SMAD6 CMTM6 HLA-DRA MYCBP2 CARHSP1 SERPING1 EEF1D TYMP ZC3H15 ATP5MK TIPIN FOXC1 NPM1 MNDA POLR1D HRCT1 RPL6 PLLP HAPLN3 IGFBP6 PFDN5 PMP22 DIXDC1 FKBP2 FLOT1 ROMO1 FKBP8 SCD MIF GPC1 LIPA CIRBP IKBIP ZBTB16 TCIRG1 TMSB4X HAVCR2 THOC7 ITGA8 AP2S1 PTTG1 PRDX1 MFGE8 TMSB10 MPZL2 ZNF638 ART4 RPL39 CCDC88A INHBA RAC1 NOS3 TMEM109 HSPA1A FBLN1 CXCL16 MDH1 AGPAT2 MYDGF EIF5 CHMP3 SNX3 DENND1B PAK2 EEF1B2 TAX1BP3 HLA-DPA1 ARL6IP1 TACSTD2 CDH5 LYRM4 BZW1 MSR1 METTL26 NUP214 WASF2 CLEC14A NAXE AP3S1 TKT MT1E C5orf46 CORO1C PTPN1 ANPEP LIMS1 DDT GUSB MCM5 MYO1G CFD ATP5IF1 MAPRE1 RPL13A OSM CCDC3 CREM BANF1 GUCY1A1 ACAA1 CYFIP2 RRBP1 VGLL4 SEMA5A TCOF1 EBI3 SRSF5 FCGR1A MRPL33 HEXA GNG12 RNPEPL1 IL7R PDLIM7 SRGN TIMP3 FAM43A MGLL ATG3 GSTM3 FAM229B SLC25A6 NIBAN1 MGAT1 CNN3 CLEC10A COL5A1 DSEL NNMT PEBP1 TRIB1 LEPROT SELENOH EIF4EBP1 PTGIS APOD APOC1 RPL23 LXN SGCG PKM PAPSS1 IFT57 CDC42EP1 S100B EGFL7 PLAAT4 ESAM METAP2 ENDOD1 SERPINB6 NPL MAP1LC3B IMP3 IGFBP3 GLUL FNBP1 MGST2 FNBP1L GAPT CRIP1 CRK TET2 TPT1 GFOD1 PLA2G7 TAGLN2 SMG1 LMNA FOS PSTPIP2 TAP1 RAB2A ACTB UBE2E2 MXRA8 IL1RN RUNX1T1 CDH2 TNF JUND DAB2 FBN1 ANXA5 NPC2 UVRAG DDX24 IER3 FAM20C YBX3 SLC2A3 CDC42SE2 NEXN LTBP1 DYNLL1 IFITM2 BRD10 ITGB2 SOD3 KLHDC2 RPS11 FKBP7 AFF3 MYO1D PPP4C G0S2 GATA2 MAPK3 PLEKHO1 CLEC5A EFEMP1 TNS1 TYROBP GNG11 CCL3L1 BID SPTLC2 MCAM ACP5 ITGB7 GPR146 FRMD4B ATP5PB UPP1 SLC31A2 SDCBP FHL1 ADH5 S100A4 CAVIN3 FBLIM1 RAB6A CXCL8 FAM114A1 FN1 FOXN3 C1QA CLIC4 C7 ANXA4 GZMA LY86 ECE1 CD33 CSTA ENAH CDKN1A MYL12B NTAN1 STOM CD164 PLS3 DUSP23 CIBAR1 MARCKSL1 GCA PGF EPHB4 ACVRL1 APOE CDC42EP5 RPS5 BGN SEPTIN7 GPNMB CYTH4 RPL18 CEBPD DRAM2 CD69 SCPEP1 CLEC2D SERPINE2 SPARCL1 TXN GPSM3 PGRMC2 ITGB1 SELP F2R UBE2D3 LYZ KDELR3 ILK RAB13 PRELP ADAMTS9 PLSCR4 KANK3 XCR1 NME3 BHLHE40 OAZ2 RPS15A RCN1 FCER1G LIMCH1 CD72 HEG1 MORF4L1 DNAJB4 MS4A6A MITF HLA-DRB5 SLC7A7 TPMT UFC1 ATP6AP1 RAB10 RPS19 KCTD12 RTL8C RBP1 CRBN ID4 CLTA TUT7 JAM2 CD36 RGL2 SH3BP5 EHD4 VCL GRAMD1A CCDC107 SHTN1 COX7B PHACTR1 SEC14L1 ARPC1A IER5 RPS27 UBA52 JUNB GRN SFRP2 EVI2A CSF1R ACTA2 PCDH10 MPC2 FZD4 CMIP HSPE1 CHP1 MRC1 ATP5MF BUD23 COL4A2 RPL30 VAMP3 ZNF22 CLTB TBX1 HMGN1 FCGRT BACE2 MMRN1 IDH2 LIMA1 HINT1 ZNF503 PARVB FHL2 ODF2L H3-3A SNCG NAAA SCP2 SMIM14 CD55 PLP2 CAMLG NDUFB2 TXN2 SUMO2 FSTL3 BIN1 GNAQ CHPF NCF2 GSTO1 HNRNPM IFI27 RHOB TNFAIP8 AHNAK2 CCPG1 ST6GALNAC6 NLRP3 LY96 FAP STK17A CD2AP LAT2 DYNLRB1 PTRHD1 TGFB1 RTN1 RAB1A MSRB3 ARPC1B LAMP3 DOCK9 ME2 ATOX1 CMPK1 CD1D ISG20 ASAP2 ABRACL FGD4 BATF3 LMCD1 PRCP SRSF2 ECSCR IL10RA SERPINA1 DDAH2 P2RY14 CD48 PSMA4 HERPUD1 PDGFRB TNFRSF1B CYBC1 SPART PRDX6 CYBA MYCT1 COL6A3 NDUFB5 PCSK7 MXD1 COX7A1 EMILIN2 SGCB C5AR1 TIMP2 DNAJC4 FPR1 RPL10A VAC14 ESD ATP1B3 IKZF1 COX6B1 EIF3H RBM47 CD2 LIFR GSTA4 CRIP2 LGALS2 LITAF RNF149 RALGAPA2 CSTB TGFBR2 MCL1 GPAA1 ELF1 NCOA7 RNASET2 ANXA3 CCT6A PCDH7 VCAN CCL4L2 NDUFS4 C11orf96 MMP23B RPL4 EMP1 SETD5 CORO1A GIMAP7 SRGAP1 RAMP2 CFH P2RY6 ATP2B1 TREM2 MORF4L2 RPL22 RPS3A SMOC1 TAGLN TACC1 HCLS1 FNIP2 FDPS COL21A1 MZT2A LRRC8A AAMDC DKK3 ATP6V1E1 ATRX KRT8 PTGES3 CTSB HEBP1 RGS4 CDO1 LACTB HLA-DRB1 PCBP1 PTTG1IP JCAD AXL LUZP1 COL4A1 LRPAP1 APRT VIM LGALS3 CAPN2 CBX3 CUTA RPL27A RBM3 PXDC1 CD59 BCO2 RPS24 ITPRID2 BCL3 SELENOT HLA-DQB1 XRN2 PRMT9 RPL24 ERO1A MARCKS DUSP4 MAST4 IFI16 VAMP5 CFLAR ENO1 A2M KYNU GRB10 RPS6 TSC22D3 DIPK2B MOB2 SNRPB TSPAN13 RPL31 CCL3 MRPL51 RPL3 RPS27A DDIT4 YBX1 CLEC7A PRKAR1A MKNK2 DDX21 UQCRQ HERC2 NCOR2 COX5B FILIP1 SH3BGRL ELN EMC7 SSR1 TMEM45A ATP5MC3 MEGF6 SMS RSRP1 HTRA1 MACF1 TSPYL1 CSRP1 SHE RSL24D1 CNDP2 ANTXR1 IFNGR1 IER2 IGFBP4 ASAH1 EIF4A1 ARHGAP30 RPLP0 SRRM1 VASP LRRFIP1 FABP5 SWAP70 RNF115 TMED10 PABPC4 DAP MXD4 ZNF385D TIMP1 TXNIP TRIR THY1 TSPAN8 LAMC1 FBP1 RASSF5 RPS2 SPTBN1 SOX17 PLD3 AKR1A1 KLRB1 NT5C MZT2B CAPZA2 LAT EDN1 HRH2 CTSZ FBLN5 CPXM2 WDFY4 NFKBIA FKBP9 COX17 LRRC32 ATP5PO PLTP ARHGAP29 PRNP SQSTM1 RPL7 LTC4S ETS2 PPP1CB MYD88 MRTFB ZFAND5 FYB1 PPIA OFD1 FXYD6 ANGPT1 MYADM EPHX1 THBD FGL2 PDE5A TNXB VAPA CD93 TCEAL8 MT-CO3 ADISSP CDH13 SBDS TPD52L1 F13A1 ARL4D CLIC3 IFNGR2 TFPI EREG CST3 TGFBR3 TMEM98 SLC38A2 RPS20 ZYX ARHGDIB CD58 PELO RAMP3 PLA2G5 MESD RPS21 CREG1 RPL38 CHD9 DSE LMO2 DDX3X MYH11 TGFB1I1 UBC LAIR1 CXCL1 CETN2 GYPC SNX10 CCL7 TMEM255B COL5A2 NDUFA11 CD9 EGR1 BAG2 CKS2 ZNF385A PTPRG PDIA6 GPRC5B CNPY2 KCNK6 C1R RESF1 TUBA4A GMDS CNKSR3 TTLL7 GUK1 COTL1 RASIP1 GABARAPL2 RPL35A HCST MT1X S100A9 EEF1A1 RPL8 EMP2 ATP5MC1 QSOX1 ELK3 TSPAN7 APEX1 ETV3 CYP1B1 FLNA RPL11 C1GALT1C1 RPL13 ABI3BP SH2D2A TREM1 CD3E NOTCH3 FTL SERTAD3 HLA-DQB2 NTN4 GRB2 C1QTNF2 PPP2CB SLAMF7 COX7C LDB2 CNN2 ITM2B NENF ZEB1 SLIRP PLIN2 CD44 AKR1B1 KLF4 BEX3 KIF9 LSM6 CSNK2B EPAS1 UFSP2 COL14A1 CD300E RAI14 TMBIM4 PRKRA GLIPR2 LRP10 CFP INSR ILF2 DAZAP2 CAVIN2 LMOD1 ARID4B RPS17 OAS1 EFHD1 PSMB5 SEPTIN10 UBB ATP5ME RPL27 ADI1 CRLF1 TRABD CBFA2T3 BMP4 ATP8B1 LAMTOR2 CLDN5 ID3 TM4SF18 SOX7 FCN1 CCR7 ZFYVE21 PDIA3 CITED2 CAV2 H2AZ1 GPX3 DDX5 PDLIM3 APLNR RPS7 MT-CYB CD4 AK3 RPS12 ENY2 SEPTIN4 AOAH TPM4 TMED9 CXCL3 RPL15 C1QBP TNRC6C ASAP1 NHP2 PURA LSP1 HNRNPA3 SORBS2 GOLGA4 AKR1C3 GPAT3 TMEM167A ERG FOXC2 STK17B HMGB1 BIN2 SERPINF2 ARGLU1 MRGPRF CXCL2 FAM177A1 ZEB2 MS4A7 NUDT16 GABARAPL1 PRELID1 FTH1 ATP5F1C DUSP2 VASN ELOB PRKG1 HOPX NFIA CEBPB MAP2K1 LRCH4 MARCO CALM2 HLA-B LAMTOR1 SERPINE1 TIPARP FAM167B SERBP1 TRIP6 IL1B CD200 FKBP10 ABCA8 S100A12 UBE2L3 LMO7 TMEM50A MTMR14 NBEAL1 SPCS2 COXFA4L3 SULF1 ALDH1A1 CKB CD320 GPX1 RERE ACKR1 CTSD DBNL KTN1 ANP32A LEPR RHEB CPM PINK1 SCARB2 LAMTOR5 COXFA4 CADM1 PHLDA2 DKK2 PPDPF RBM39 NSD3 NAP1L1 CCNL1 SVIL RALB ALOX5 SOST FCER1A TUSC1 DBN1 FCGR3A FAM3C LILRB2 COL1A2 SPP1 CTNNBIP1 FXYD5 ATRAID CD163 RNASE6 OLFM1 H3-3B CYP27A1 COPS9 HDAC9 LAMA4 CNBP ANKRD28 DEPP1 MANSC1 CHMP5 ANG CH25H FGR TNFSF10 PSMA2 EIF3L EIF3E LAMTOR4 CCDC80 RUNX1 ARMCX3 IL1R1 LTBP4 DEGS1 PARK7 TINAGL1 DYSF PDGFD IQGAP1 TRAT1 INSIG1 BTG1 C1orf54 GPR34 NKTR BCL2A1 RPS3 VCAM1 LMAN1 TNFAIP3 SKP1 TMEM59 STING1 SCNM1 DAD1 PTP4A3 CAT CSF2RA CCL3L3 TMOD3 PPIF ITGA1 IGFBP2 GFPT1 ACKR4 CCL20 SNTB2 ATP5PD AP1S2 SHC1 EVI2B DPYSL2 EPS8 P2RY13 CCNI ACTR2 SNRK PARVG C11orf58 SLC14A1 SERP1 HLA-DMA SAMHD1 EFHD2 TCN2 SYNE2 SEC31A RPS26 ADAMTS1 LOXL1 MPEG1 COL1A1 ID1 COBLL1 GADD45GIP1 ADGRF5 CACNA2D3 SLC38A1 UQCR10 LHFPL6 DHRS3 HMGB2 ERH SORBS3 RBMS3 ITGB1BP1 TCF4 CTSH SNU13 HLA-A EIF3M FST HMGN3 SMIM26 BAD FERMT3 CYBRD1 MYLK C1orf198 ANXA6 FOSB CLEC11A ANAPC16 PDLIM2 GNLY VMA21 AHR TENT5A RARRES2 RTN4 CDKN2A PRXL2A HDDC2 DYNC1LI2 CLNS1A ALDH1A3 ETS1 EMB AKAP13 FRY WFDC1 PSMB8 IL13RA2 TRIOBP EIF1 RNF13 FLT3 CTNNB1 RPSA HCK TLE1 TSPAN18 PODXL THBS1 SGK1 ARF1 ZNF90 SMCO4 CALR CALM1 LILRA1 CDC42BPA HNMT RHOF FBLN2 MT-CO2 CTSK RHOD NFKBID EIF6 COL18A1 GSTP1 ANKH UPK3A CCL17 GEM LILRB3 TUBA1B PLD4 NDUFC2 SMAP2 ARPC5 BNIP3L CAPNS1 SERPINB9 APCDD1 SLC39A8 NUAK1 SYNGR2 MYL12A TCEA2 S100A16 HACD3 SFRP5 AQP9 LEPROTL1 MTDH CAVIN1 WSB1 SKIL MEIS2 LRRC17 EEF2 CDKN2C CDA BTF3 FXYD1 MBNL1 TMED3 CTSW HIGD2A FGD2 BCAP31 NRN1 C19orf33 METTL5 NAA10 WDR13 ATP6V1F ISCU GPM6B MT-ATP6 STAB1 PTPRM HSP90AB1 PLAUR SLAMF8 SPRY1 SOD1 BAZ1A GDI2 MTHFD2 SRGAP2B AHNAK CFHR3 SARAF CRTAC1 HES4 TMEM14C CD1E CD6 TSPAN6 MYH10 SDF4 ARF4 PIK3C2A SOX4 TFPI2 REEP5 CD52 ACTN1 CD302 TOP1 SNRPN RERG COL3A1 NDUFB9 SOCS3 GLT8D2 TOB1 ARHGEF12 MAGED2 NR4A2 ID2 SUGCT FSTL1 SDHC ADA2 NOSTRIN CD247 CFI LGALS9 PRMT2 RHOH ST6GAL1 EIF4B MKRN1 HIGD1A RPL5 MS4A4A CHCHD2 PGRMC1 PPP1R14A CD74 ARPC2 HSPB2 MCFD2 APOL3 RRAGA CYC1 TGM2 DSTN CSGALNACT1 CCND1 HNRNPA1 HLA-DQA1 ARF5 RGS1 MT2A MOCS2 GTF2H5 BLCAP FSCN1 NUCKS1 MAFF CD7 PGLS CCL2 CCL5 TPRKB RGCC DCTN2 TSHZ2 POSTN EID1 TMEM176B CCDC85B NFKB1 PSIP1 FAM107A CYYR1 IFI6 ATP5PF C1QC CIB1 SYNPO2 GPBP1 COL15A1 HES1 FEZ2 CNN1 TM2D1 CTNNAL1 KLF10 TM4SF1 AP2M1 PSMB9 HLA-DQA2 SDC2 MIDN NASP CNPY3 MKI67 KCNMB1 VAMP8 TRAPPC1 PHF14 FIBIN SAT1 IMMP2L HLA-DOA TEK MRPL23 SELENOK GPR183 ATP6V0D1 JUN CKLF PTMS PRRX1 TCEAL4 C1QTNF1 LOX SELENOS GULP1 SEC61G ZNF331 ECRG4 OLR1 CYTIP FKBP1A HSD17B12 CPE N4BP2L2 PTPN14 NDRG2 ADD1 RHOG CCN2 VKORC1 THBS2 CLEC12A PDIA4 OGFRL1 ARL1 PTPN2 DPT RPL34 PPP1R14B CSNK1A1 CFL1 EIF4A2 PSME2 ESM1 RPLP2 PKD2 LARP6 RACK1 YWHAQ SLC39A1 SLAMF9 CBY1 RGS3 TBC1D4 PLAC8 MDK FCGR2B ECHS1 IFI44L EVL ZMAT3 EDF1 CARD16 NBL1 TBXAS1 HK1 PLXDC2 B2M MAP7D3 ATP6V1G1 IL34 YIF1A ALDOA SPOCK2 OGN RBP7 PECAM1 SULF2 TMEM14A MGP TMED2 PIR UGP2 PLAT NOP10 SLC43A2 CHST11 NDUFV2 PPFIBP1 MT-ND1 RPS27L ARL2BP EI24 ACTG1 RAB11A NDUFB7 BSG TPR C1QB PODN RNF130 CAV1 PPIC MATN2 NCF1 NHSL2 TNC NR2F2 NPDC1 RIPOR2 ECHDC2 CPNE2 CELF2 ENPP2 RPL29 ITGA6 ADH1B RPL19 MIS18BP1 LIMD2 S100A8 PPP1R10 MSLN MVP TAPBP VSIR LIMS2 ANXA1 TMEM123 RPL23A SRPX PILRA PDXK CHMP4B SPEG NEK7 TUBB6 SERINC3 ATF3 RPS18 LTA4H LBH CFL2 ADAM8 C1orf162 RPL41 VAMP2 KIF5B PMM1 LAPTM5 NR4A3 TMEM204 CPQ SLC25A3 RPS16 MGST3 DST ITGAX RBPMS DUSP1 LYN KRT18 SELENOW MFAP4 COX8A SASH1 PLAAT3 ALDH2 DNAJC10 CDH11 GMFG CLK1 ARF6 NDUFS5 CEACAM4 PERP ITGA5 H2AZ2 LTB SYCE1L BRI3 RBPJ PDGFRA INPP1 S100A11 TPM2 ATP5MJ MAFB PER1 PNPLA2 SSR3 PTGS2 NRG1 APLP2 YWHAH MIF4GD ENG NDN ATP5MG CD68 ATP5F1D NANS CPNE3 CRABP2 ACTG2 TRIM47 TJP1 TPM3 RAB34 ATP5F1E SEPTIN6 CAPG CD37 RPL36A PROCR MMP9 RPS28 ATP6V0B PFN1 RPL7A FLNB RPS29 CD3D CD83 MTUS1 PKIB UQCRC2 HDGFL3 PRDX3 GINM1 RPL36 NKG7 S100A10 CYB5R3 DNAJB1 PSME1 A4GALT UCP2 ZFHX3 FGF7 FLT1 ANAPC11 RAP1A S100A13 ANGPT2 PTAFR SGCA COPRS FGFR1 IL13RA1 TNRC6B S1PR1 PSMC5 HSBP1 EIF2A NFE2L2 PAK1 FUCA1 MYCL AGRN BCR POMP TEAD2 HDAC7 MRPL20 ZNF706 CSF3R HMCN1 RPL14 FRZB USP8 HSPA12B HDLBP HNRNPU RTF2 RGS2 ATP6AP2 NFIB RAB11FIP1 TM4SF19 IL11RA REX1BD SEC61B CRTAP DNAJB9 ASPH RGS10 YIPF3 EDIL3 YWHAE CAMTA1 LGALS1 GIMAP6 MRPL3 PPT1 CHST1 SHISA3 LILRB4 PIM3 OCIAD2 FBXO32 ANXA7 RGS19 OMD KLF2 KDM6B RPL35 RPL12 FMO2 KDELR1 GK FPR3 RPL37A SERPINF1 MICAL2 PLXNA2 CASP1 GGT5 RPL10 MT-ND4L DDX17 PFN2 BMX CTSL DBI ARRB2 SPIB SOCS2 ZNF521 GNAS COX4I1 VWF ADGRE5 SLC25A37 MAP1LC3A PLPP1 RTRAF IL2RG FAM110D RBFOX3 AQP1 SNAI2 SOD2 LAMB1 RAB5C ATP6V0E1 CLEC4A SHROOM4 SGCE PAM RRS1 SLC16A3 SELENOM ROBO4 THEMIS2 NR4A1 ISG15 COXFA4L2 TMED7 HLA-DOB AFDN OCIAD1 PCOLCE RPLP1 FEZ1 RPS23 PTK2 TIE1 NACA2 TMEM107 CYB5A PMEPA1 SLPI PRR13 CYRIA PSMD8 IGFBP7 FMNL1 ZFP36L1 PGK1 RAB32 TLR2 INAFM1 ENTPD1 ABLIM1 YWHAB ATP6V1B2 EIF4E ARPC3 ACTR3 IDS PRDX2 EIF4A3 CTNNA1 MAP1B GRINA COL6A1 SEC62 RHOA ACTN4 CD53 GZMH BST2 LDHB NACA HEXB UQCRC1 PDLIM5 LPP PPA1 F10 ARID5B PREX2 CHPT1 NBDY GAP43 HNRNPA2B1 KCNN3 PABPC1 DCK HYI TIMM8B FIS1 LAMP1 NINJ1 FAU CYSTM1 EMP3 CFAP36 CD3G SQOR HBEGF CBX6 GJA1 CAPZB AREG FILIP1L PHLDA3 COMT TPPP3 SFPQ IGFBP5 M6PR CLNK PON2 TNFAIP2 UFD1 RPL17 CALM3 ELOC FMOD ADGRL4 TALDO1 ZFP36L2 SPG21 PPIB MXRA7 SLIT3 RPS4Y1 MRFAP1 MAGEH1 BIRC3 TCEAL9 CLIC1 ITGBL1 OAZ1 TFG CHMP2B PLXND1 PMAIP1 MTRF1L MAP1A SLCO2B1 CD1C MYO1C TES RAB31 PLPP3 LAMB2 AIF1 MMP2 AK1 MYLIP NOPCHAP1 PRSS23 RPL9 IL10 COL8A1 FOLR2 HIKESHI EPDR1 SNRPF NMI POLR2L SMDT1 MTLN SNRPE MAP3K8 KLF6 CLEC4E BCAP29 SLC1A3 RAC2 PNP CYTL1 PCDH17 CCN5 CD86 FOXP1 NFIC MYH9 BOD1 HSPB1 SOX18 IDO1 SELL RWDD1 REPIN1 PTPRE SH3BGRL3 TGIF1 PDE4B ARL4C LTBP3 RNH1 NDUFV1 CD34 TPM1 ENSA RPS14 KRT7 PIGT NEDD9 RAB20 MPRIP PSAP VMO1 SFRP4 HSP90B1 SSB HSPG2 MYC SRP14 HSPB6 DUSP5 GNG5 KRT17 NUDT4 ARL6IP4 PARVA ARPC4 GAS6 CP RASA4 ITM2A DPYSL3 LAMP2 EBPL HSPA8 MYL9 ROCK1 STK4 BTF3L4 PLAC9 IGSF6 NUCB2 MT-ND3 MEF2C P4HB FOXS1 RPS15 DDR2 ELMO1 MCRIP1 ATP5F1A RBFOX2 RPL21 FUS LSM8 PDLIM4 HLA-E PPP1R12B NHERF2 LRP1 GADD45B ECM2 NFKBIZ NOTCH4 CYBB MRC2 HCFC1R1 USP15 GZMK JAML CNTNAP3B RPL28 ITGAV MT-ND4 CYRIB GNAI2 KDELR2 SLC8A1 HNRNPK HYAL2 EFNA1 SLC3A2 H2AJ LPL SEC23A TRIM56 BTN2A2 RIN3 HMGA1 LTBP2 GPX8 GJA5 BLVRB SKAP2 ISYNA1 CD99 OXA1L NDUFC1 SERPINB1 TMEM120A UACA GSN SMIM30 GAPDH PRDX5 CLEC2B RCAN2 CLU ITGA10 OSR1 RPL37 PLEK SLC25A5 ITLN1 HLA-C WASHC3 VSIG4 CST7 TBCA FERMT2 MPHOSPH8 SNX7 RPS25 TNFRSF18 SON KANK2 ATXN10 C3AR1 TCEAL1 JPT1 MGST1 HIF1A MMRN2 IRF6 IFITM3 GCSAM CHMP1B CHID1 C1S PTPN6 NDUFB10 RPL32 PRDX4 MFAP5 PTP4A2 NCF4 MAP4 EIF4G2 TNFRSF12A RGS18 BASP1 KLF9 MT-ND2 SYNPO MAP3K13 EHD2 RAMP1 ARL3 RARA BEST1 POU2F2 COL6A2 AGT DMAC1 OTULINL GASK1B PCNP NUDC TOMM7 ECM1 RABAC1 PHLDA1 UBE2N BLOC1S1 GADD45A PCOLCE2 COX5A LCK PLSCR1 RPS4X EMCN ITGB5 ITGAM CIAO2A CENPF ASPN SRM PEA15 ABI3 ST13 RPL26 RND3 EMILIN1 COL12A1 MINDY2 GIMAP4 IRF8 CERCAM RCN3 TSC22D1 NCKAP1 WAS MOB1A ST3GAL1 MMP19 PLAGL1 CARMIL1 NDRG1 CCDC50 PKIG STX11 DAPP1 RNF7 MPP1 CALHM6 TPP1 YWHAZ CALD1 MTCH1 EIF3F PHACTR2 FADS3 ARL2 C5orf24 CRACR2B PLBD1 MT1M RBM8A STMP1 LCP2 CHKA RALA RPN2 TMEM205 RDX BRK1 TXNDC17 PROS1 NECTIN2 HNRNPC VWA1 EIF3K CALCRL CPD AEBP1 TNS2 MACROH2A1 RGS5 PTPRC EFNB2 DYNLT3 SFT2D1 MT-CO1 BMPR2 DAAM1 CD40 CTSF SUB1 RPL18A PTMA GARRE1 RPS6KA2 NUPR1 DNASE1L3 TMEM176A SEM1 PDGFB SLC25A4 CAPZA1 COPS8 SLC11A1 ISLR SIT1 DOK2 ACAP1 MANBAL IFI27L2 SPI1 AIG1 SSR4 RPS8 CTSS RPS13 IPO11 CD81 RCN2 TMEM147 PRMT1 DLC1 PLVAP PTN MPG STXBP2 RPS9 PTGER4 PTHLH HLA-DMB LAPTM4A LAP3 COPZ2 DCN F5 HMOX1 RILPL2 TRAPPC2L DUSP6 SPARC ARL6IP5 RAB7A UBE2F CD14 CDC42 NDUFA13 GLIPR1 FOXO3 CCL18 CLIC2 ADAM15 ACSL1 CCN1 PICALM C12orf57 FABP4 RNASE1 RPS10 EZR MATK THSD7A RPGR SERF2 MYO1F NAMPT TSPO WWTR1 RAB5IF ADM ARLN BCAM EPHA4 LCP1 ATP5MC2 GJA4 THUMPD2 GOLIM4 PPP1CA ERLEC1 TNFSF13B PDK4 SMOC2 ZNF302 CHCHD10 BBLN SPTAN1 JAG1 SELENOF PALMD NOP53 RTL8A PALLD COPS3 TCEAL3 ATP5F1B OSTC LGMN ANXA2 IL18 COLEC11 IL33 PPP1R15A MALL MYL6B PNRC1 SAP30 LUM PDLIM1 CD151 ARL4A ETFRF1 NSRP1 SERPINH1 ZBTB20 AOPEP CRYAB RHOC CAST SLCO2A1 CALU C12orf75 LST1 GLRX SLC41A3 AKR1C2 ERGIC2 SUMO3 BMP6 PTPRB FCGR2A COMMD8 ICAM3 CRIM1 CSRNP1 INMT SVIP ITGB4 EFEMP2 RRAS
